Source: Rummagene, which extracts columns of genes from supplementary tables. Genes are given as human symbols even where the study used another organism, and not in the table's order.

Genes (28): CCL16 CCL20 CCL5 CXCL10 CXCL11 CXCL9 IFNG IFNL1 IFNL2 IL10 IL12A IL12B IL15 IL17A IL17C IL1B IL2 IL21 IL22 IL23A IL4 IL6 IL6R IL6ST IL7 IL9 TNFRSF18 TNFRSF8
Column: 10875_2013_9931_MOESM1_ESM.docx-0-node1
Caption: Actions of these cytokines and chemokines are shown in Fig. **1**  (DOCX 79.8 kb)

Genes (28): CCL16 CCL20 CCL22 CCL5 CXCL10 CXCL11 CXCL9 IFNG IFNL1 IFNL2 IL12A IL12B IL15 IL17A IL17C IL1B IL2 IL21 IL22 IL23A IL4 IL6 IL6ST IL7 IL9 TGFB1 TNFRSF18 TNFRSF8
Column: 10875_2013_9931_MOESM1_ESM.docx-0-node2
Caption: Actions of these cytokines and chemokines are shown in Fig. **1**  (DOCX 79.8 kb)

Genes (13): CD8A FOXP3 IFNG IL15 IL15RA IL2 IL21 IL21R IL2RA IL2RB IL2RG IL4 JAK3
Column: 10875_2013_9931_MOESM1_ESM.docx-1-node1
Caption: Actions of these cytokines and chemokines are shown in Fig. **1**  (DOCX 79.8 kb)

Genes (13): CD8A FOXP3 IFNG IL15 IL15RA IL2 IL21 IL21R IL2RA IL2RB IL2RG IL4 IL4R
Column: 10875_2013_9931_MOESM1_ESM.docx-1-node2
Caption: Actions of these cytokines and chemokines are shown in Fig. **1**  (DOCX 79.8 kb)

Genes (12): IFNG IL12A IL12B IL12RB1 IL12RB2 IL1B IL23A IL23R IL6 SOCS3 STAT1 STAT3
Column: 10875_2013_9931_MOESM1_ESM.docx-2-node1
Caption: Actions of these cytokines and chemokines are shown in Fig. **1**  (DOCX 79.8 kb)

Genes (12): CD4 IFNG IL12A IL12B IL12RB1 IL12RB2 IL1B IL23A IL23R IL6 SOCS3 STAT3
Column: 10875_2013_9931_MOESM1_ESM.docx-2-node2
Caption: Actions of these cytokines and chemokines are shown in Fig. **1**  (DOCX 79.8 kb)

Genes (10): CXCL8 ICAM1 IL17A IL1B IL23A IL6 IL6R IL6ST SOCS3 STAT3
Column: 10875_2013_9931_MOESM1_ESM.docx-3-node1
Caption: Actions of these cytokines and chemokines are shown in Fig. **1**  (DOCX 79.8 kb)

Genes (10): CXCL8 ICAM1 IL17A IL1B IL23A IL6 IL6ST NFKB1 SOCS3 STAT3
Column: 10875_2013_9931_MOESM1_ESM.docx-3-node2
Caption: Actions of these cytokines and chemokines are shown in Fig. **1**  (DOCX 79.8 kb)

Genes (8): IFNA2 IFNL1 IFNLR1 IL22 MX1 MYD88 STAT1 TLR7
Column: 10875_2013_9931_MOESM1_ESM.docx-4-node1
Caption: Actions of these cytokines and chemokines are shown in Fig. **1**  (DOCX 79.8 kb)

Genes (10): IFNA2 IFNL1 IFNLR1 IL10RB IL22 MYD88 STAT1 TLR3 TLR7 TLR8
Column: 10875_2013_9931_MOESM1_ESM.docx-4-node2
Caption: Actions of these cytokines and chemokines are shown in Fig. **1**  (DOCX 79.8 kb)

Paper: PMC3782639
